Source: Rummagene, which extracts columns of genes from supplementary tables. Genes are given as human symbols even where the study used another organism, and not in the table's order.

Genes (16): ACTB, CADM1, CDC6, CSRP3, EDN2, FZD2, GADD45B, GAPDH, HPRT1, ITGA6, LIMS1, OSR1, PKP2, SPAG16, TESC, TGFBR1
Column: 418_2018_Article_1750.nxml--Gene
Caption: from Kyoto Encyclopedia of Genes and Genomes (KEGG), as well as to “cell differentiation” (GO:00**3**)  Differentially expressed genes belonging to “tight junction”MAP3K5RDXAMOTL1TJP1PPP2R2DRAPGEF6NF2RAC1DLG1ITGB1CTTNPARD6GACTBAMOTL2PCNATUBA1ALLGL2PRKCZDLG3INADLACTN4RAPGEF2MAGI1MYH9NEDD4LACTN1PRKAG2RAB8BMYL9CCND1MYH10PRKAA2JAM2CLDN11

Genes (34): ACTB, ACTN1, ACTN4, AMOTL1, AMOTL2, CCND1, CLDN11, CTTN, DLG1, DLG3, ITGB1, JAM2, LLGL2, MAGI1, MAP3K5, MYH10, MYH9, MYL9, NEDD4L, NF2, PARD6G, PATJ, PCNA, PPP2R2D, PRKAA2, PRKAG2, PRKCZ, RAB8B, RAC1, RAPGEF2, RAPGEF6, RDX, TJP1, TUBA1A
Column: 418_2018_Article_1750.nxml--Official_gene_symbol

Genes (11): CDH2, COL5A1, FERMT2, FZD2, GLI2, KAT2B, NCS1, PARVA, SKI, TGFBR1, VCL
Column: 418_2018_1750_MOESM3_ESM.docx-0-Symbol
Caption: Supplementary material 3 (DOCX 14 KB)

Genes (648): ABCA1, ABHD5, ACADM, ACAN, ACSL4, ACTA2, ACTN1, ACTN2, ACTN4, ACVR1B, ADA, ADAM10, ADAM12, ADAM15, ADAMTS9, ADGRV1, ADM, AFF4, AGER, AGFG1, AGRN, AHCYL1, AHI1, AIMP1, AJUBA, AKIP1, ALCAM, ALKAL2, ALKBH3, ANKRD1, ANKRD27, ANLN, ANTXR1, ANXA1, ANXA4, AP1AR, APBB2, APOA1, APOE, AQP3, AREG, ARF6, ARHGEF10, ARID5B, ARL2, ARNT2, ASF1B, ASPM, ASXL1, ATF3, ATL1, ATP8B1, AURKB, AXL, BAMBI, BCAT1, BCCIP, BCL6, BHLHE41, BIN1, BIRC5, BMAL1, BMP4, BNIP3, BOK, BRINP3, BST1, BTBD10, BUB1, BUB1B, C1GALT1C1, C5AR1, CADM1, CALR, CAMK2D, CAPN2, CAPRIN1, CASP2, CASP9, CAV1, CAV2, CCDC47, CCDC85B, CCKBR, CCL3, CCN1, CCN2, CCNA2, CCNB1, CCPG1, CD164, CD47, CD74, CD81, CD83, CD9, CDC20, CDC25A, CDC25C, CDC6, CDC7, CDCA7L, CDH13, CDH2, CDK1, CDK6, CDKN1B, CDKN3, CENPF, CERS2, CGREF1, CHN1, CHODL, CIP2A, CITED1, CLIP1, CNBP, CNN1, CNOT6L, COL5A1, COPS2, COPS8, CORO1C, CREB3L1, CREBL2, CREG1, CREM, CSGALNACT1, CSRP2, CSRP3, CTHRC1, CTNNBIP1, CTPS1, CTSB, CTTN, CUL4B, CXADR, CXCL5, CXCL8, CXCR4, DAB2IP, DBF4B, DBN1, DCLK1, DHCR24, DHCR7, DHFR, DIAPH2, DIXDC1, DKK1, DLG1, DLG3, DLGAP5, DLX5, DMRTA2, DNAJA3, DNER, DOCK5, DOCK7, DOCK8, DPY19L2, DPYSL2, DPYSL3, DYNC2H1, ECE2, EDA2R, EDF1, EDN2, EEF1E1, EFNA1, EFNA5, EGR1, EHD1, EHD2, EID1, ELK1, EML1, ENC1, EPB41L5, EPCAM, EPGN, EPHA2, EPPK1, EPS8, EREG, ERRFI1, ESCO2, ETS1, ETV5, ETV6, EZH2, F2R, F3, FABP3, FABP6, FASN, FBXO5, FBXO9, FERMT1, FERMT2, FEZ1, FGFR1, FGFRL1, FHL1, FHL2, FKBP1B, FKBP4, FLNA, FLNC, FLVCR1, FMN2, FOSL2, FOXL2, FOXM1, FOXN2, FOXN3, FRMD6, FRY, FRYL, FSCN1, FSTL3, FYN, FYRD1, FZD1, FZD6, GAB1, GAB2, GAB3, GADD45B, GAS6, GCM1, GFI1, GHR, GINS1, GLI2, GLIPR2, GLMN, GLRX2, GLUL, GNA11, GNAI2, GNG2, GPAM, GPAT4, GPATCH4, GPSM2, GREM1, GRIP1, GSDME, GSTA1, GTPBP4, H2AC6, HAMP, HBEGF, HDAC11, HDAC4, HDAC5, HEG1, HEY2, HGF, HHIP, HIF1A, HMGA2, HMGB1, HMGB2, HMGB3, HMGCR, HMGN5, HSPA9, IFNAR2, IGFBP2, IGFBP3, IGFBP5, IL11, IL12A, IL15, IL18R1, IL1B, IL24, IL33, IL4R, IL6ST, IL7R, IMPDH1, ING1, INHA, INPP5F, INPP5J, INSR, IREB2, IRF1, IRF2, IRS1, ITGA2, ITGA3, ITGA6, ITGAV, ITGB1, ITGB2, ITGB5, ITM2C, JMJD6, JUP, KANK2, KAT2B, KDM2B, KIDINS220, KIF13B, KIF14, KIF15, KIF20B, KIF26A, KIF2C, KIF3A, KLF15, KLF2, KLF6, KLF7, KRT19, KRT8, LAMA5, LAMB1, LAMC1, LGALS1, LIPG, LLGL2, LOXL2, LRFN4, LRP8, LRRC8A, LTBP3, LYN, LZTS2, MACF1, MAFF, MALT1, MAP1B, MAP3K20, MAP3K5, MAP4, MAPK14, MAPRE2, MBOAT7, MCL1, MCM10, MCM7, MEF2A, MEF2C, MEIS2, MELK, MFSD2A, MITF, MKI67, MLF1, MMD, MRAP, MRC2, MRTFB, MSI2, MT1G, MT1X, MTDH, MVD, MYADM, MYBL1, MYH9, MYO1E, MYO5A, MYOZ2, MYRF, MZT2A, NAB1, NAMPT, NANOS1, NAP1L1, NAV1, NBEAL2, NBN, NCAPG2, NCK2, NCOA1, NCS1, NDFIP1, NDRG1, NDRG4, NEDD4L, NET1, NEXN, NF2, NFIB, NLGN4X, NMB, NOLC1, NOP2, NR1D2, NR5A2, NRCAM, NTN4, NUDT16, NXN, OGFOD1, OSGIN1, OSM, OSMR, OSR1, P3H3, PALLD, PAQR5, PAQR8, PARD6G, PARP1, PARVA, PATJ, PAWR, PCNA, PDE4D, PDE5A, PDGFC, PDGFRA, PDS5B, PDXK, PEG10, PEMT, PERP, PHF19, PHLDB2, PIAS2, PID1, PIK3R1, PINX1, PIP4K2A, PKP2, PLAG1, PLEKHA1, PLEKHO1, PLK1, PLK4, PLPP3, PLXNB2, PMAIP1, PMP22, POR, PPARA, PPARG, PPDPF, PPHLN1, PPM1D, PPP1R12A, PPP1R13L, PPP3CA, PRC1, PREX1, PRICKLE1, PRKAR1A, PRKCA, PRKCH, PRKCZ, PRKX, PRMT1, PRMT2, PROX1, PSAP, PSMD11, PSME4, PTBP3, PTCH1, PTGS2, PTHLH, PTN, PTPN2, PTPRF, PTPRG, PTPRK, PVR, PYCARD, RAB32, RAB7B, RAB8B, RAC1, RACGAP1, RAP1B, RAP2B, RAPGEF2, RARA, RASSF8, RBFOX2, RBM11, RBM24, RC3H2, RDH13, RDX, RERE, RHBDF1, RIPK2, RIPOR2, RITA1, ROBO1, RPS14, RRAS, RRAS2, RRM1, RRS1, RTN4IP1, RUNX2, S100A8, S100A9, S1PR3, SACK1D, SAFB2, SART3, SATB2, SCARB1, SCG2, SDC1, SECISBP2, SEMA4F, SEMA6A, SEMA7A, SERPINH1, SFMBT1, SFRP1, SFRP4, SH3BP4, SHC4, SHCBP1, SHOX2, SHROOM3, SIPA1, SIX4, SKI, SLC11A2, SLC25A33, SLC35F6, SLC46A2, SLC8A1, SLC9B2, SLIT2, SMAD3, SMARCD3, SOAT1, SOCS5, SORT1, SOX4, SOX9, SPAG16, SPARC, SPINT2, SPP1, SPRR2F, SPRY1, SPTB, SPTBN1, SRD5A1, SREBF1, SSTR1, ST8SIA1, STAR, STAT3, STAT5B, STIL, STK4, STMN1, STRBP, STX2, SULF2, SYNCRIP, SYNJ1, TACC3, TAGLN, TBK1, TBX3, TCF19, TCF3, TCTN1, TDRD7, TEAD3, TENM4, TESC, TFDP1, TFRC, TGFA, TGFB1I1, TGFBR1, TGFBR3, THBS1, THSD7A, TIMP2, TIPARP, TJP1, TLL1, TLR2, TMEM120A, TMEM131L, TMEM178A, TNFRSF21, TNFSF11, TNS3, TOB1, TOP2A, TP53, TP53I11, TP53INP1, TPD52, TPM1, TPM4, TPX2, TRIB2, TRIP13, TRNP1, TSNAX, TSPO, TTK, TTN, TUBB3, TWIST1, TXNDC2, TYMS, UHRF1, ULK2, UNC5B, USP9X, UST, VAPA, VASH1, VCAM1, VCL, VEGFA, VEGFB, VEGFC, VIM, VLDLR, WDFY2, WDR1, WDR77, WEE1, WNT5A, WWTR1, XBP1, XRN2, YAP1, YIPF3, YME1L1, YWHAH, ZBTB16, ZEB2, ZFHX3, ZMIZ1, ZNF703
Column: 418_2018_1750_MOESM2_ESM.xlsx-Table_1-Name_of_gene
Caption: Fold changes, adjusted p values, and Entrez Gene IDs of all the differentially expressed genes detected in this study (XLSX 85 KB)

Paper: PMC6394675
